Paper: PMC9561645 (part 2 of 2)
Gene lists read by software from the paper's tables and supplementary files (Rummagene). Names were converted to human gene symbols, whatever the organism studied; row order is not kept.

Column: mmc2.xlsx-Hoja1-Unnamed_6
Genes (813): PPM1N, EML4, MANBAL, NOMO1, RPAP3, ZNF625, METAP1, LEFTY1, TM2D1, GBE1, CUL4B, NACC1, ZDHHC4, CBFB, NDC1, NPEPPS, ADGRL2, ATP5IF1, RARS2, TRIM25, PSEN2, CYP2B6, EFEMP1, TUT7, GRK2, IVD, HSCB, POGLUT2, LETMD1, HNMT, ZSCAN18, RASAL2, CAV2, NELL2, SKIC3, DKK4, HCST, TSEN15, UQCRH, NFS1, NUP85, RPAIN, PITX2, TDRD7, SEC23A, PCID2, PDXK, EPHB6, ILK, AUTS2, ATP9A, PPIP5K2, KNL1, APOBEC3C, ASAP3, MSANTD4, PPCS, DDX1, LRRC40, DTYMK, DCAF16, FAAH2, PPAT, LCMT1, SCG3, TMC6, CFP, C2CD5, GFOD1, IMPA2, ITPRID2, IDS, RABEP2, ZBTB35, RPS6KC1, UBE2Q2, ZNF146, R3HCC1, DENND10, TOMM20L, PAN2, LEFTY2, ZNF75A, NODAL, NEMP1, ADAMTS8, ORC6, CBX2, CHODL, UNKL, PFDN6, ZNF555, SLC44A1, MORF4L2, CDCP1, DMAP1, ZNF274, CFAP95, PCMT1, LUC7L, MATN3, PLOD2, RNF112, DNAJC8, SSX3, CNOT10, TSPAN4, IL23A, TMSB4X, ARMCX6, CHMP5, ZNF451, IGSF8, ESR2, ARL17B, BFSP1, COL5A2, MRPL44, CRLS1, ATP9B, RPL23A, BAZ2B, RBM22, SELENBP1, LRRC59, VPS26C, ZNF195, USE1, SRP68, LRRC37A3, RGS2, COX20, IREB2, CEP152, ACTA1, CSNK1G2, RPL11, LSM14B, TECPR2, VSIG10L, FKBP9, RPS15A, PSMG3, SNRPG, HMGN5, ELMO1, PABPN1, CCDC24, UCK1, TFF3, BRD4, LRCH2, ARPC1A, NRN1L, ANP32A, USP18, IFT54, KIT, VAMP8, TFPI, TRIT1, RAB17, NDUFB5, ZNF586, RIMS2, MXD1, MTMR2, RGS20, CBL, SHC1, TES, GEMIN8, SNRPD1, CTU1, ARPP19, HSPA1B, KPNA3, EIF2A, GNG11, TCEAL9, ABRAXAS1, YY1AP1, FNDC11, HELZ2, MT-ND3, TIMM9, MGST2, PCDHGA2, RAB2A, KLHL7, BECN1, MAPK13, SRP19, CTDSP2, PKMYT1, PSME1, PDPR, ACTRT3, COL1A2, THG1L, AQR, DPPA2, PLEKHA1, SPHK2, HARS2, EEF1A1, KDM4C, GRAMD1A, RMDN3, SMIM26, KCNK12, ZSCAN5A, ZNF398, INPP5A, GPSM3, H2BC5, C6orf47, PLXDC2, ZBTB11, DERL2, BCL7B, HHEX, COL4A5, NUP42, ZNF511, LAMA2, GSDMB, CDC26, RPL22, QRFP, EXOC7, SNPH, DNAJA3, RAN, ZNF419, YPEL5, LAMP2, LHX1, IFIT1, UVSSA, RTN4, PNPLA6, CHTF18, EIF2B3, GUK1, TRAPPC13, TRIAP1, FHOD1, FZD5, ATP6V1C1, ZBED8, INTS4, RHOH, CYB5A, IDO1, INTS6, COG2, ARID2, MMADHC, TTR, HNRNPA1, JMY, RRP15, ITGAV, SAP30, MTMR14, RSRC2, GLDC, SELENOP, STAT3, RAP1GDS1, EEIG1, PARP1, PPP3CA, GSTCD, COPS4, CCDC137, H2AC16, RHOB, OGA, ARL6IP4, NOP14, FAM120B, HDAC1, NAIP, PLAAT3, STAP2, EXT2, MRC2, ZNF347, SAR1B, VPS29, UFC1, ECHS1, NEDD4L, MBTPS2, PIN1, TMEM59, CENPK, FGGY, MRPL32, CYBC1, MGST3, RAD51D, MRS2, SYT4, HPRT1, ZNF692, ZNF300, ZSCAN26, TRAPPC4, AKAP17A, PPP1R21, SLC27A5, METTL21A, A2M, EIF4B, RPL23, ACAT1, HELZ, MZT2A, LMBR1, LUC7L2, GAL, H4C3, NDUFA10, KCNH8, SMAD3, CA8, MYL6, YIPF2, ZFP36, ATP11A, RHPN1, COMMD10, SMIM15, FOXA2, HNRNPA3, MFSD6, HSPB2, TSHZ3, ANXA7, ZCCHC14, TGFB1, ACOT13, ID1, ZNF20, GTPBP4, DARS1, POLR2G, SLC46A1, TARBP2, ORMDL1, ST3GAL2, ISG15, CCNT1, MRPS6, PABIR1, LRRN2, LMTK3, ETFB, AVL9, MICU1, NLRP12, BRD3, ADARB2, EPHB4, ECH1, OTX2, UBXN2A, SPOPL, MT1H, KIF4A, CAMSAP2, ZNF426, TMEM237, VPS13A, HR, ATG4D, AK1, PPP1R8, HTR7, RBCK1, BNIP2, XDH, PHACTR4, SP100, CYBA, CALU, HAUS6, AP4E1, TTC39C, METTL5, FAM133B, GINM1, NUP35, ZIC3, RPS28, TRIM32, UPF2, NDUFS6, TIGD1, ATXN7L1, WDR55, HIGD1A, KIAA2013, TUT4, BCKDHB, CAV1, KMT2E, B2M, IL32, UBP1, PBK, IFNGR2, G2E3, BPNT1, SLC39A10, IL17RC, ASCC1, ABCE1, IP6K2, AIFM2, TPT1, TRMT10C, MSH3, TSPAN6, CMC2, AIF1, PIANP, RTCA, ZNF267, GNA14, PARP12, SSBP4, EARS2, P4HB, ASF1B, ZNF22, RNF4, RUFY1, ACOX1, ACTG2, ARHGEF9, MACF1, UQCRC2, VAV3, EWSR1, CDC25C, TCTN3, NTRK3, AREL1, LRPPRC, GATD3, VCP, SPOCK2, SPAG5, ATF7IP2, EXOG, KHDRBS3, ST3GAL6, RPTOR, ATG9A, SCO1, DIDO1, HARS1, DNMT3A, TRIM33, NDUFC2, STAT1, PIGS, ANKRD11, NEK9, CCNK, LBH, HNRNPU, EBI3, PDHB, JKAMP, ASB3, TAPBP, PPWD1, DPYSL4, TMEM223, GPC6, SYNDIG1, CLPTM1L, GYG1, GPSM1, BLTP2, RNF7, TEAD2, TRAM2, MMGT1, CD200, PRDM5, IDH1, CDK9, KIFBP, COA3, LRIG1, ITGB3BP, BACE1, EXOSC3, CAVIN1, EIF1AX, RBM39, NDE1, RBM42, GBA2, MT1G, CEP350, GAK, RPLP0, S100A11, F8A2, WBP1L, FKBP3, EMX1, HIC2, TBC1D1, CHAC2, EIF4A1, ELAVL2, SP110, HOXA9, MRPL51, F8A1, SLC40A1, LAS1L, RBM14-RBM4, TAF13, FLVCR1, LCP1, TPCN1, ALKBH6, KEL, NVL, SRBD1, PDE6G, SUZ12, ARSL, GCNA, DHRS7, CLIP3, RC3H2, PLXNB2, CCT5, ARF4, VMA21, RIOK2, TOMM40, HEATR1, ARHGAP42, MYO19, DDX54, SRSF7, RNPS1, AP1S3, PPIA, KRTAP3-3, SYNE1, PSMD14, DSP, ZNF777, TMX2, NKTR, MT-ND1, EPHA4, SETX, ZNF148, TPRKB, GDF3, FYN, ERBB3, EEF1AKMT2, LAMTOR5, AP1B1, GNL3L, UBR5, ZNF579, ATP5F1E, FGF2, R3HDM1, ZNF215, DOCK7, DNTTIP2, SNTG2, HINT3, HTN3, MAPK1, RGPD5, CPT1A, RALA, CACYBP, LRRC8B, TRIM56, CYP27A1, UBR7, AP2B1, RINT1, PROC, FADS2, POLA2, TMEM208, COL27A1, DDAH1, AMZ1, SH3YL1, TTC38, SPON1, SYAP1, ABLIM1, MAPK3, NPAT, MAGT1, MCTS1, UHRF1, ID2, CDS2, ZNF730, PLEKHH1, AK2, SNX30, CCNL2, ZNF696, EMC2, NAPG, KANSL2, ANKZF1, UGT8, MAFB, NDUFAF2, PDZD8, CDC42, CNTNAP2, CAP1, BCAT1, ZNF587, TIMCC, CRCP, COL6A2, DTL, TONSL, TASP1, SCNM1, H2BC18, TNFRSF11B, PPP4R1, UROD, HK1, DOT1L, RBM8A, MPC2, TRAP1, SHC2, TLE5, CTTN, CYC1, PI4K2A, POGLUT1, ST6GALNAC6, GTF2H1, VWDE, GTF2IRD1, PHYHD1, JAK1, MPPED2, BCL2L11, NUDC, COL23A1, LETM1, SLC39A13, RNH1, SORBS1, GPANK1, ADPRM, MIMS1, LMNB2, FAM199X, ANGPT1, NHLRC3, TMEM198, WBP4, RNF139, KIF21A, RGN, CXCL3, DEAF1, MTNAP1, SRSF11, BBS2, TMEM176A, UBAP2L, FAHD1, TBC1D22A, BNIP3L, BIVM, PINK1, POP5, ZNF266, IFTAP, DEFA6, TARDBP, RAB26, USP27X, MOCS1, KIAA1143, CFAP36, PPP2R1A, MED14, MTMR10, IRF2BP2, PRDX1, YY2, CASP3, MARCHF6, ZNF260, LALBA, PRPF39, KMT2A, CARD19, ATP8B3, ITLN2, ARLN, TMEM203, SELENOS, GPATCH4, PANK3, C1orf52, ALG1, TMEM43, MMP9, TAB2, ZBED3, CEP76, LCMT2, HS3ST2, UBE3A, DCBLD1, TRDMT1, ANGPT2, PTEN, RTL6, B3GNT8, RASGRP2, AKR1C3, MRPS14, TRAF3IP2, PCP4, PPP4R3B, NMT1, STUB1, ALKAL2, NDN, PPP2R2A, PCSK5, MPC1, PACS2, TAS2R14, YAP1, PMEPA1, SUMO3, H2BC12, JAZF1, FAM120A, AP3B1, ATP5MF, ZSCAN21, ACAP1, KIF5B, DDIAS, PPFIBP1, ZNF256, OR5L2, SRF, NDUFA2, AGTRAP, SUCO, PDIA5, NFKB1, RRS1, ASB9, QPCT, SDF4, SERPINB3, DNAJC9, LTV1, TGFBRAP1, COA5, LAMC3, ZNF134, DPH3, PRDM2, NUDT9, RAB42, CDH1, CPT1B, ACSL3, CPSF6, HEBP1, ALG11, THTPA, SMIM14, VCX2, CUL1, TBCD, STAT6, CLSTN3, CALML3, EZH1, FBXO28, CBX7

Column: mmc2.xlsx-Hoja1-Unnamed_8
Genes (518): MEF2D, NUTM2F, PPA2, SOS2, CELF2, NOVA1, EIF2S2, TIGD1, PERP, PARP8, KGD4, DCAF15, C17orf58, DEGS2, RUMY1, DLG2, PDK1, TNFRSF12A, AJAP1, LEFTY1, PYROXD1, STRADA, GMFB, FARSB, LZTS1, EIF5B, GSTT2, NCAPD3, THY1, APOA2, SPG7, DTD2, PHF5A, TPM2, H2AC12, PDLIM7, HMGN2, TRIM2, RPL30, POLR1A, ARMC10, FGFR3, MCAM, GINS1, NKD2, MAGI1, TMLHE, HRAS, IER3, FERMT2, ATF1, TCF7L1, PVALB, CAMK2N1, PEF1, HLA-A, MRPS27, INCENP, MRPL19, CPAP, SLC16A9, RBM26, FGF19, CLEC1B, NME2, SNX10, ROR1, WNT3, NR2F6, ZNF217, GLT1D1, TOMM5, APCDD1, PAPSS2, TMEM151B, HPF1, CCKBR, CAPZA1, PPP1CA, SLC25A14, RPP40, EIF4H, RBPMS, BMS1, CDC50A, TRIM6, RPA3, NODAL, RPS26, TMEM165, CFL2, FZD5, SLC6A8, BNIP2, NPL, TMEM41B, HNRNPH3, WTIP, RGS5, SLC2A6, EPCAM, DEAF1, CENPN, DNAJC9, OPN3, PDGFA, OAT, MAP9, TNNT2, YME1L1, TUBA1B, LIMK1, CAMKV, ZNF185, ATCAY, SNRPG, NANOS1, HAS2, NHERF1, PTPN11, STT3A, SEMG1, YWHAB, MAF1, OLFM1, SRRT, JADE1, PYCR2, EYS, CTNNA1, SULT1A2, KPNB1, SHISAL1, HNRNPA1, MRPS16, SNRPN, CRABP2, PDCD2, MRPL21, FABP3, SLCO4A1, VGF, FAM174B, MATR3, MCTS1, CNOT7, TAFA5, ACKR3, MICOS10-NBL1, PTBP1, SUMO3, FKBP3, CHD8, RPL10A, IGF2, LSM5, MREG, ZNF92, ACACA, SP5, SPIN1, IL32, EBNA1BP2, MYDGF, FAM227B, PTGIS, ARGLU1, H3C4, ITM2B, CMPK1, SLIT2, PIK3CB, PCSK9, H2AX, IGSF1, GOLGA7, HP, TGS1, TTYH1, ECHDC1, GDPD2, APOA1, B4GALT3, TMEM126A, TFDP1, ROCK2, CHUK, FJX1, ZNF713, H3C2, ATXN10, GNAI1, ZPR1, TTC17, TASOR, HAUS8, NUP35, GALNT10, WDR3, H2BC3, LAMA3, COPG2, NRTN, MSX1, HS3ST1, LEFTY2, IL6R, OBSL1, TPM1, H1-2, MYBL2, CXCR4, CD44, RAB43, HAAO, ADAMTS1, FOXQ1, VTA1, P2RY1, HERPUD1, H2BC13, KRAS, DIO3, BAG5, BLTP3A, PAK2, YAP1, PGAM1, IFITM2, ACTA1, CCR7, RAD54B, MIXL1, PXDN, PDCL3, SLC25A6, FANCI, DYNC1LI2, FUS, SCARB2, CASP3, H1-1, EPOP, XYLT2, SLC25A3, ACAA1, CERS6, LINGO1, NHSL3, RINT1, TRAPPC10, CDK9, GDF3, DIDO1, CCDC127, TNFAIP2, RNF111, CAMK2N2, CYBC1, WEE1, CHAF1B, ARHGAP40, DUT, RBFOX3, CYP51A1, HSPH1, BEGAIN, SH2D3C, TMEM109, HES6, MAK16, H4C4, HMBOX1, RRP12, TOR3A, DHCR24, NDFIP1, SPIB, TMEM38B, USP22, MFAP5, NKD1, RPL22L1, NUDT5, E2F1, CDC42EP1, MT1M, H2AC17, TRIM8, MYC, CHTOP, RPL31, H2AC6, H2BC9, LYN, TBL1XR1, BTBD17, ATAD2, CDC42SE2, CALM2, PSMA1, NECTIN2, PMEPA1, GMNN, RPS6, TAGLN2, UFC1, CHD9, SMARCB1, YRDC, CNOT10, CDKN1C, ZNF197, SLC16A8, SEMA5B, FST, NARS2, PRDX6, THBS2, ATF7IP, H2BC17, ARID1A, JTB, THAP10, TP53I11, SLFN12, FOXO4, GPR20, KDELR2, GHITM, TTC19, GAL, TRIL, RASGRP2, DAB2IP, CENATAC, WDR44, H2BC12, ATF5, PRDX4, MDH1, TSPAN18, XPO7, CXCL1, PDE1B, HTRA1, ZNF429, PTCH1, MNX1, ZNF714, PPP2CA, GET3, WNT5B, DUSP1, JPH3, SINHCAF, NPTX2, C3orf38, SERPINF1, ACTR3, MTCL1, NAMPT, RHOD, LPIN1, EIF2B1, JDP2, NPM1, BRD3, TFPI2, SLC7A5, GAD1, EOMES, KEAP1, HPR, TEX10, CCDC169, CTSB, BTF3L4, YY1AP1, ZNF286A, SIAH1, EXTL2, ARHGAP21, CDKN1B, PTEN, ERGIC2, ADAR, SZRD1, SPON2, ING3, CDK2AP2, CCL2, TUBG1, PDE6D, MZT1, YEATS4, PDCL, BANF1, PURA, GADD45B, IST1, NFU1, COIL, ZCRB1, RPLP0, MSH2, NOP16, CPT1A, RUVBL1, TMBIM4, RMI1, UBE2E1, ISLR, FMO5, ABCC5, GSC, E2F5, DYNC1I2, APLP2, PHLDA2, ARHGEF10L, EGFL7, USP24, RPS25, RARRES2, PRM1, KCNK12, CENPM, SOX17, CFL1, GCC1, FBXL13, POLR2D, PLAT, TTF1, BDKRB2, ISCA2, DCAF7, CCND1, PACSIN1, MGST2, PMM2, PPIA, CST1, CPXM1, CCZ1, MPI, RADIL, HHLA1, ZDHHC14, AKR7A2, ALDH3A2, HSP90AA1, ARL5A, FMOD, AGMAT, TMED1, MMP24, GOLM2, IHH, COL6A2, CHODL, SLC47A1, ZFTA, SMC6, NDUFB2, POLR1G, MYL10, FBXO21, COL16A1, ARL4A, SNURF, RNF43, RNF216, NPPB, EMP2, MFAP4, RFC1, FLYWCH1, DSCC1, ZNF646, MTHFD1, TSKU, TIMM8B, IFITM1, P3H2, HOMER3, LRRC17, CHCHD7, TCL1B, EIF2B5, C1orf94, CDC25B, MTSS2, NGRN, LRRN2, PLCG1, SRSF1, KIF20B, SLC36A4, PITX1, CFAP298, NDUFV2, HEXIM1, NACC2, ZMYM4, ITGAV, UBAP1, USP6NL, BPNT2, CCNA2, CEP55, LAPTM4B, PICALM, LSG1, ZNF24, RPL23A, GALNT12

Column: mmc2.xlsx-Hoja1-Unnamed_10
Genes (455): RNF149, SCAF8, AMY1C, NSMCE1, MRPL35, LCOR, POC1B, CETN3, IMPA2, LETMD1, EXPH5, IFTAP, NDUFA5, CERS1, CDH1, RAB4A, DENND5B, MAP1LC3B, GAA, CCNDBP1, SPN, BPI, ID2, POLR2G, COL27A1, RBM8A, TET1, TNFRSF10D, NT5DC1, ARL17B, ILK, ANAPC13, ALS2, SORBS2, C1orf52, STAT1, NDUFC2, GARIN5A, NEDD4L, COX7C, ZNF260, NUP42, SLC40A1, ACTR3B, GAPVD1, LCMT1, GOT1, TAF5, AARSD1, RPS3A, NKTR, NDUFAF2, RC3H2, UQCRC2, MYLIP, CDT1, TWF1, ZBTB11, PPARGC1B, ADGRG6, SCNN1A, SELENOP, CYB5R4, NR3C1, GPI, UQCRH, BECN1, ARL6IP1, IDS, NDN, GLT8D2, USP9Y, SRBD1, TRIM4, CDCA7, OCRL, COG2, SHC1, MFHAS1, MMADHC, ACO2, FOXK2, PLCL2, RNF4, PFDN6, COL1A2, SLC7A2, TUT7, RNFT1, TRDMT1, ZNF22, LAMTOR3, ZCCHC14, HESX1, MAP3K20, ZMAT3, TMEM167B, RNFT2, LAT2, DPH5, ENSA, ZNF215, ORC6, IFT38, PRNP, EEIG1, MGAT5, POGLUT2, SEC31B, DDX24, FAM185A, EIF5, ACOT13, NBEAL1, ANP32A, PEPD, ISOC1, ZNF671, PSMB9, KIAA1143, ACAT1, PSMD1, HLA-B, HELZ, IFT20, ATPSCKMT, ZNF613, ZNF561, GON7, IGFBP7, ERF, GSTA4, C3orf52, TCEAL9, INIP, BCKDHB, SFRP1, NUDT9, NACC1, USE1, PPP1R2, GFOD1, ATXN3, ZDHHC3, ATP5IF1, SBNO1, VPS29, SLC38A1, ZNF75A, COL4A5, ASAP3, BRD4, COPS3, ZNF765, PLS3, RPSA, SAP30, PTPN4, DUSP11, PHYH, CDC7, SAMD12, AHI1, CPE, LAMC2, PPWD1, LTV1, LNPEP, DPH3, SERPINB3, DONSON, ARHGAP42, PLK2, LRRC42, SNRPF, TBCCD1, DNAJC13, TMEM38A, SEC23A, PLA2G4A, HPRT1, RGPD5, ALDH6A1, SCEL, DLC1, CGA, C2orf15, MXD1, TOMM20, TEX15, SCO1, NDUFS6, EPN2, MRPS21, ABRAXAS1, TRIAP1, B2M, PLAU, PHACTR4, FCHO1, OR8K5, FYN, GRPEL1, PTPN12, FTH1, TPRKB, TTLL1, FAT3, HIBADH, DYNLL1, CABYR, ZNF692, CBX7, SERP1, UBR5, MIMS1, PECR, TMEM44, TNFRSF10A, SH3YL1, NMD3, TBP, ZNF586, IVD, GFM2, PARP1, SHISA3, ID1, PHIP, TMEM43, ITGB3BP, HYPK, TTC38, RPS15A, MYOM2, PSMD14, BIVM, SFXN2, VAV3, USP10, ARPC1A, PRDX1, NFATC4, COX20, UFSP2, HIGD1A, APOB, INHBA, EPSTI1, KDM6A, TXNL4A, UBE2O, RGS2, TTC32, LHCGR, DSP, SERF2, HOOK1, PIP4P2, EFEMP1, ITPRID2, TMEM25, TRIM25, AREL1, LUC7L, EARS2, MARCHF6, TMEM135, ZFAND3, DGUOK, CHPT1, XPO5, ASNS, LARP7, KRTAP3-3, ASCC1, IDNK, CBL, CYB5A, CDS2, ZFAND5, AKR1C1, PRP4K, DNTTIP2, KIF20A, INTS4, GIN1, ZNF300, EIF2A, AK1, RPAIN, CDC37L1, FNDC4, FRY, SLC7A11, CD300C, KIF5A, SKIC3, TRIT1, CENPK, FAM120A, XRCC4, RPL11, PRR14, EXOSC3, PAM, MLF1, KIF5B, POP5, LMNB2, SUPT7L, XRN1, ACP1, MTRFR, C4orf33, AVL9, PLEKHA1, RRAGD, NEMP1, LRRC49, PCNA, MRPS15, HYCC2, AP1S2, TTR, METTL18, CDCP1, MOB1A, R3HDM2, BLTP2, BLOC1S5, C2CD5, GBE1, SMAD4, AKAP17A, SRSF10, RAB6A, CIRBP, CENPQ, DMXL1, CCAR1, TM4SF18, ZNF426, ZNF461, DMRTA1, ZNF587, MIS18A, JMJD7, CFTR, MRPL45, ZNF398, NIBAN1, ATF3, MAP3K14, MRPL44, IDH3B, HNRNPA1L2, GINM1, BMP8B, GYG1, ENTREP1, LBH, HDLBP, MARCHF7, PPFIBP1, PPM1B, C1orf21, EHBP1, BCL2L2, IFNGR2, SERPINB12, PSMD2, ZNF425, CKAP4, SUZ12, RPL22, CTTN, PPIP5K2, SERPINB4, MSANTD4, PPP1R8, ATP8A2, RPL21, SLC39A10, RFC3, PCDH7, NAP1L5, C12orf42, APPL2, LARP6, GPKOW, BMF, LRRC37A3, ZFP36L2, EBF2, TMEM14B, SLC66A3, CCNQ, MATN3, R3HDM1, EIF2D, KDM3A, ERBB3, GATD3, BAHD1, ATP2C1, RCAN2, NELL2, GPRASP2, KTI12, ZNF350, LACTB, SPP1, LCP1, ADM, PLPP3, SAC3D1, MIB1, TMX2, PHACTR2, CRISPLD2, EGR1, TSEN15, NDUFB8, EMC2, RASD1, UBP1, ADD1, CD37, UBE2Q2, SYTL1, ACTB, IREB2, ZDHHC15, PSME1, ZNF33A, TM4SF1, TMEM203, TMEM223, ANXA7, HMGN5, EIF4A1, EPS8, FAS, TMC6, CEP350, DOLK, KIAA0586, SORBS1, CCT4, MAP7, COPS4, PBK, WNK2, KLHL7
